Paper: PMC13779698
Source: Rummagene, which extracts columns of genes from supplementary tables. Genes are given as human symbols even where the study used another organism, and not in the table's order.

Column: NIHMS2222992-supplement-1.docx-0-Myeloid_CHIP
Genes (22): ANKRD26 ASXL1 ASXL2 BCOR BCORL1 BRAF BRCC3 CALR CBL CBLB CEBPA CREBBP CSF1R CSF3R CTCF CUX1 DDX41 DNMT3A EED ELANE EP300 ETNK1

Column: NIHMS2222992-supplement-1.docx-0-Myeloid_CHIP_1
Genes (21): ETV6 EZH2 FLT3 GATA1 GATA2 GATA3 GNA13 GNAS GNB1 IDH1 IDH2 IKZF1 IKZF2 IKZF3 JAK1 JAK2 JAK3 KDM6A KIT KRAS LUC7L2

Column: NIHMS2222992-supplement-1.docx-0-Myeloid_CHIP_2
Genes (21): KMT2A MAP2K1 MPL MYD88 NF1 NOTCH1 NPM1 NRAS PDS5B PDSS2 PHF6 PHIP PIK3CA PPM1D PRPF40B PRPF8 PTEN PTPN11 RAD21 RUNX1 SETBP1

Column: NIHMS2222992-supplement-1.docx-0-Myeloid_CHIP_3
Genes (19): SETD2 SETDB1 SF1 SF3A1 SF3B1 SH2B3 SMC1A SMC3 SRSF2 STAG1 STAG2 SUZ12 TERT TET2 TP53 U2AF1 U2AF2 WT1 ZRSR2

Column: NIHMS2222992-supplement-1.docx-1-Lymphoid_CHIP
Genes (43): ABL1 ACTB ACTG1 ADD2 ADGRV1 AKAP6 ALK ANKRD50 AOC2 ARHGEF1 ARID1A ARID1B ARID5B ATM ATR AUTS2 B2M BAZ2A BAZ2B BCL10 BCL11A BCL2 BCL6 BCL7A BIRC3 BRCA1 BRWD3 BTG1 BTG2 BTK CARD11 CCAR1 CCL4 CCND1 CCND3 CD19 CD274 CD58 CD70 CD79A CD79B CD83 CDKN2A

Column: NIHMS2222992-supplement-1.docx-1-Lymphoid_CHIP_1
Genes (43): CHD2 CHD8 CHEK2 CIITA CLGN CNKSR2 COL6A3 CSF2RB CTSS CXCR4 DAZAP1 DDX11 DDX3X DGKB DIRAS3 DLC1 DMD DTX1 DUSP2 DUSP22 EBF1 EEF1A1 ENPP3 ENTPD4 ERBB4 ETS1 FANCE FAS FAT1 FAT2 FAT4 FBXW7 FOXC1 FOXO1 FYN GNA13 GNAI2 GNE GPS2 GRB2 GRHPR GRM7 HAVCR2

Column: NIHMS2222992-supplement-1.docx-1-Lymphoid_CHIP_2
Genes (42): H1-2 H1-3 H1-4 H1-5 H2AC17 H2AC6 H2BC12 H2BC21 H3C2 HEATR3 HNRNPD HVCN1 ID3 IGLL5 IKZF3 IL10RA IL6 IRF2BP2 IRF4 IRF8 ITK ITPKB ITPR3 JAK1 JAK3 KIAA1671 KIR2DL3 KLF2 KLHL14 KLHL21 KLHL6 KLHL9 KMT2C KMT2D LRP1B LTB LYN MAGT1 MAP2K1 MATN2 MCL1 MED11

Column: NIHMS2222992-supplement-1.docx-1-Lymphoid_CHIP_3
Genes (43): MEF2B MGA MGARP MPEG1 MS4A1 MTOR MYC MYCBP2 MYD88 NBPF14 NBPF15 NCOR1 NCOR2 NEB NFKBIA NFKBIE NFKBIZ NLRP8 NOL9 NOTCH1 NOTCH2 NSD2 NTRK1 NUP214 OR2M3 OSBPL10 P2RY8 PABPC3 PAX5 PCBP1 PCLO PDCD1 PDE4DIP PDGFRB PEX14 PIK3CA PIK3CD PIM1 PIM2 PLCG2 PLXNB3 POT1 POU2AF1

Column: NIHMS2222992-supplement-1.docx-1-Lymphoid_CHIP_4
Genes (43): CDC50A POU2F2 PPP4R3A PRDM1 PRKCB PRUNE2 PTCH1 PTEN PTPN6 PTPRD PTPRK RB1 RBMXL1 RCOR1 REL RET RHOA ROS1 RP1L1 RPS15 SCG3 SEL1L3 SETD1B SETD5 SETDB1 SGK1 SIN3A SLC9A6 SMARCA4 SOCS1 SOCS6 SPEN SPIB STAT3 STAT6 SYNE1 TAF1 TBL1XR1 TCL1A TCTN2 TLR2 TMSB4X TNFAIP3

Column: NIHMS2222992-supplement-1.docx-1-Lymphoid_CHIP_5
Genes (20): TNFRSF14 TNIP1 TOX TP63 TRAF3 TSC2 TUT4 UBE2A UBR5 USP6 VAV1 WDFY3 XPO1 YY1 ZBTB11 ZC3H12A ZEB2 ZFP36L1 ZNF217 ZNF292

Column: NIHMS2222992-supplement-3.xlsx-Supplementary_Table_S4-Hugo_Symbol
Genes (13): BCL6 DDX11 DDX41 DNMT3A DUSP22 EZH2 KIAA1671 NBPF15 PDE4DIP PTEN PTPN6 RBMXL1 TP53
